Gene lists read by software from the paper's tables and supplementary files (Rummagene). Names were converted to human gene symbols, whatever the organism studied; row order is not kept.

Genes (12): ABCA1 BASP1 COL4A1 COL4A2 CTDSP1 EFNA3 LDOC1 RTN4 SCAMP1 SLC25A22 TDG VTI1B
Column: 1752-0509-4-163.nxml--Gene
Caption: Among them, a total of 1**4**  Experimentally verified targetsCTDSP1LDOC1SCAMP1RTN4SLC25A22VTI1BBASP1EFNA3COL4A2COL4A1TDGABCA1

Genes (10): ABCA13 CYP1B1 EGFR HLA-DOA IL33R MKI67 MYO3A NRAP PRAME VSIR
Column: 1752-0509-4-163-S12.XLS-Sheet1-Additional_files_12_A_total_of_323_differentially_expressed_genes_were_regulated_by_LOH_in_the_11_genes_associated_with_GBM
Caption: values, we constructed mRNA target networks of these 19 miRNAs with 476 nodes and 1,**12**  Additional file 12A total of 323 differentially expressed genes were regulated by LOH in the 11 genes associated with GBM  Click here for file

Genes (316): AACS AAK1 ABCD4 ACTR3B ADAP1 AK5 AKAP11 ALMS1 ANK3 ANKRD26 ANO3 AP3B2 APBA3 ARHGAP44 ASIC2 ASTE1 ATAD2B ATP2B3 ATP6V0A1 ATP6V0A2 ATP6V0E1 ATP7A ATP8A2 B4GALNT1 BEGAIN BSN BTBD8 BTNL3 CABP1 CACNA2D3 CALM3 CALY CAMKK2 CAMKV CAMTA2 CBX7 CCDC177 CCKBR CDC23 CDH12 CDH8 CDH9 CDK5R2 CENPF CEP170B CHD5 CHGA CLSTN3 CNKSR2 CNN3 CNTNAP1 CPNE6 CPNE7 CRHR1 CRY1 CRYM CYP26B1 DBR1 DCHS1 DDHD2 DDN DENND1B DGKZ DHX40 DLG3 DLGAP2 DMTN DNAJC6 DNM1 DOC2A DOCK3 DTNB DYNLT1 E2F6 ELF2 ELN ENC1 ENPEP ENTPD1 ENTPD3 ENTR1 ERC2 ERCC8 FAAH FAAP100 FAIM2 FAM153A FAM20B FBXO34 FBXW7 FCGRT FLVCR2 FUBP3 GABRA1 GABRA2 GABRA4 GABRD GABRG2 GATAD2A GIT1 GLS GLS2 GNG13 GNG3 GRM7 GUCY1B1 GYPB H2AC11 HMGN1 HMGN4 HNRNPH1 HNRNPUL1 HOXC4 HPCA HPCAL4 HSPA12A HSPBAP1 HTR2A HTR2C ICAM5 IDS IGFLR1 ING3 INPP5A INPP5F INTS15 ITPKA JPH3 KBTBD2 KCNC1 KCNJ3 KCNN1 KCNV1 KDM3B KIF17 KLC2 KLHL20 KLK7 KRIT1 LARS1 LBR LCN2 LHX6 LIG4 LMNB1 LPCAT4 LSM14A LSM5 LUC7L2 LYPLA1 MADCAM1 MAP2K1 MAPK1 MAPK8IP2 MARK4 MAST3 MAT2A MED13 MEX3C MRM2 MSANTD2 MSH5 MSRB1 MTMR9 MTUS2 MYCBP2 MYO5A MYO9A MYT1L NCS1 NECAB2 NEUROD6 NKAPD1 NKRF NPTX1 NPY1R NR1D1 NRF1 NRGN NRIP3 NRXN3 NSF NUP133 NUP153 NUP160 NUP42 NXT1 P2RX5 PAK1IP1 PAK3 PAK6 PAXBP1 PCLO PCSK2 PDE1B PDE2A PDP1 PEPD PHACTR1 PHYHIP PI4KA PIP4K2C PITPNB PLCB1 PLEKHF2 POLI PPFIA4 PPIP5K1 PRKD1 PRMT8 PRPF40A PSD3 PSMF1 PTPRR PUS7 QKI R3HDM1 RAB3A RAP1A RAP1GAP2 RAPGEFL1 RASAL1 RASGRF1 RBFOX1 RBM12 RBM28 REPIN1 RGL2 RIMBP2 RNF216 RNF220 RP2 RPLP2 RRP15 RTN2 RUSC2 RYR2 SALL1 SAPCD1 SCN2A SCN8A SEMA4A SERPING1 SETDB1 SF3B4 SLC12A5 SLC17A7 SLC1A1 SLC25A13 SLC25A22 SLC30A3 SLC41A3 SLC6A15 SLC8A2 SLITRK5 SMARCA5 SMARCC1 SMARCE1 SNCB SNRPF SOSTDC1 SOX4 SRBD1 SRSF11 ST6GALNAC5 STAG2 STX1A STXBP1 SULT4A1 SV2B SYN2 SYNGR3 SYNJ1 SYT13 TAF11 TCF12 TCF7L1 TDG TMEM267 TRA2A TSPAN12 TSPOAP1 TSR1 TTBK2 TUBB2B TYRP1 UBD UIMC1 VAMP1 VAMP2 VEZF1 VIPR1 VSNL1 WNT10B WRAP73 ZCCHC10 ZFP36L2 ZKSCAN7 ZNF107 ZNF12 ZNF136 ZNF140 ZNF20 ZNF200 ZNF3 ZNF302 ZNF365 ZNF43 ZNF430 ZNF432 ZNF45 ZNF468 ZNF551 ZNF586 ZNF83 ZSCAN9
Column: 1752-0509-4-163-S12.XLS-Sheet1-Unnamed_1

Genes (95): ABR ATM ATP8A2 BCL10 BCL11B BCL6 BLM BMPR1A BTG1 CACNA2D2 CCK CD93 CDC23 CDH11 CDH12 CDK2AP1 CDK4 CDKN2C CHI3L1 CHI3L2 CHIC2 CLTC COL3A1 COL4A1 COL5A2 COX6C CTNNA1 DENND2B EDIL3 EIF4A2 ELK1 ETS2 EWSR1 FABP3 FBXW7 FLT3 GABRA1 GABRB2 GABRG2 GAS1 GRM1 HIP1 HSP90AB1 ICAM5 IDH1 IGFBP2 IGFBP7 ITGAV LDOC1 LMO7 LPP LYN MAP2K4 MAPK8IP2 MCF2 MSN MTUS2 MYT1L NBL1 NCKIPSD NEFL NEFM NONO NUP214 PDE4DIP PIM1 PRP4K PRRX1 PTPN13 RAF1 RAP1GDS1 RARG RASSF1 RB1 RIMS2 RPN1 RTN1 SH3GL2 SMAD4 SNAP25 SP110 SV2B SYK SYN2 SYT1 TCF12 TCF3 THRB TMEM123 TP53 TPR TRIM24 TRIM8 VSNL1 YES1
Column: 1752-0509-4-163-S1.XLS-Sheet1-Additional_files_1_A_list_of_97_genes_was_differentially_expressed
Caption: one of the most widely used strategies for unraveling the molecular circuitry underlying cancer [**1**]  Additional file 1A list of 97 genes was differentially expressed which were previously reported to be involved in cancer  Click here for file

Genes (8): EGFR HLA-DOA IL33R MKI67 MYO3A NRAP PRAME VSIR
Column: 1752-0509-4-163-S13.XLS-Sheet1-Additional_files_13_A_total_of_19_miRNAs_were_regulated_by_LOH_mutations_6_differentially_expressed
Caption: expressions of 177 significantly differentially expressed genes, 45 of which were under expressed and **13**  Additional file 13A total of 19 miRNAs were regulated by LOH mutations  Click here for file

Genes (453): AASS ABCB9 ABCG4 ABR ADAM11 ADAM17 ADAP1 ADARB1 ADGRL1 ADTRP AFF2 AKAP11 ALG8 AMPH ANK3 ANKRD10 ANKS1B ANO3 AP3B2 APBA1 ARF3 ARHGEF6 ARL8B ASIC2 ATP13A2 ATP1B1 ATP2B1 ATP2B3 ATP6V0A1 ATP6V1A ATP6V1B2 ATP6V1C1 ATP6V1D ATP6V1H ATP8A1 AUH B4GALT6 BAIAP2 BASP1 BCL2L2 BLCAP BNIP2 BSCL2 BSN C1orf21 CABP1 CACNA1I CACNA2D3 CACNB1 CADPS2 CALB2 CALM1 CALM3 CAMK2A CAMK2G CAMK2N1 CAMK4 CAMKK2 CAMKV CAMTA2 CAP2 CARD8 CARTPT CBX7 CD163 CD9 CDC42EP2 CDH18 CDH8 CDK5R2 CDKL2 CDS1 CEND1 CHAC1 CHD5 CHFR CHGA CHST1 CIT CLCN4 CMAS CNKSR2 CNNM1 CNNM2 CNTNAP1 COL4A1 COX7A2L CPEB1 CPLX2 CPSF4 CPT2 CRHBP CRY2 CRYM CSRP2 CYB561 CYP26B1 DAGLA DCTN1 DDX39A DEK DESI2 DHX40 DLG3 DLG4 DLGAP2 DMTN DNAJC28 DNAJC6 DNM1 DOCK9 DPY19L4 DPYSL3 DRD1 DRD5 DUSP26 DYNC1I1 DYNLT1 DYNLT3 ECHS1 EDIL3 EFEMP1 EFNA1 EFNA3 EHD3 EIF4A2 ELAPOR1 ELAVL2 ELF2 ELOVL4 EMX1 ENC1 ENTPD3 ENTPD6 EPB41L1 EPHA5 ERC2 FAM13A FBXO34 FBXO40 FBXW7 FCHO1 FEM1C FGF13 FKBP1B FLRT2 FLT3 FSTL4 FZD7 G3BP1 GABARAPL1 GABRA1 GABRA4 GABRB2 GALNT1 GART GATAD2A GCC2 GLS GLS2 GNAI2 GNAL GNB5 GOT1 GOT2 GREM2 GRIN1 GRIN2A GRM1 GRM5 GRM7 GUCY1B1 H3-3A HABP4 HBP1 HCN2 HECW1 HEXA HLA-A HLA-G HMGB2 HOOK1 HPCA HPCAL4 HS3ST2 HSPA12A HTR2A HTR2C HTR4 ID4 IDH1 IDS IGFBP2 INA INPP5F INPP5J IQSEC1 IQSEC2 IRF2 ITFG1 ITPKA ITPR1 JAG1 JAM2 KATNB1 KCNA3 KCNAB1 KCNG1 KCNJ3 KCNMA1 KDM3A KHDRBS2 KIF3C KIF5A KIF5C KIFAP3 KIFBP KLC2 KLHL26 KLHL3 KLK7 LANCL1 LDB3 LDOC1 LHX6 LIN7B LMTK1 LPCAT4 LPP MAML1 MAP1A MAP2K1 MAP2K4 MAP4K2 MAPK3 MAPK9 MAPRE1 MAPRE3 MAST1 MBNL2 MDH1 MGLL MICAL2 MMD MRAS MTUS2 MYCBP2 MYD88 MYT1L NAV3 NBEA NBL1 NCAPD3 NCDN NCKIPSD NCS1 NDEL1 NDRG3 NECAB2 NECAP1 NECAP2 NECTIN1 NEFL NEFM NELL1 NEUROD2 NEUROD6 NFE2L2 NIPAL3 NKAPD1 NMNAT2 NOS1AP NPTN NPTX1 NR1D1 NRGN NRIP3 NRXN3 NSF NUP214 OCA2 ODR4 OPTN OTUB1 OXR1 P2RX5 PADI1 PAK1 PALLD PARM1 PCMT1 PDE1A PDE4DIP PDP1 PDYN PEX5L PGLS PHLPP2 PHYHIP PIGZ PIP5K1C PKN2 PLCB1 PLCL2 PLEKHA1 PLEKHB2 PLK2 PLPPR4 PNMA2 POU3F2 PPFIA3 PPFIA4 PPIP5K1 PPP1CB PPP2R5B PPP3CA PPP3CB PPP3R1 PPP4R1 PRKCE PRMT8 PROS1 PSD PSD3 PTCH2 PTK2B PTPN4 PTPRK PTPRM PTPRR PTPRT RAB11FIP2 RAB11FIP5 RAB3B RAB8A RAPGEFL1 RARG RASAL1 RBCK1 RBFOX1 REEP5 RELA RELN RGS1 RGS4 RHOBTB2 RIMBP2 RIMS2 RIMS3 RNF11 RNF43 RPS6KA4 RTN1 RTN2 RTN3 RTN4 RYR2 SCN2A SCN2B SCN8A SERBP1 SERPINI1 SETD3 SH3BP5 SH3GL2 SH3PXD2A SHANK2 SLAMF7 SLC12A5 SLC17A7 SLC25A12 SLC25A22 SLC30A3 SLC39A1 SLC6A13 SLC6A15 SLC8A2 SLC9A6 SLIT3 SLITRK5 SMARCE1 SNAP25 SNCA SNCB SNCG SNPH SNRNP200 SNX5 SORBS2 SP3 SPDEF SPIN1 SPOCK1 SPTBN1 SPTBN2 SPTBN4 SREK1 SRSF11 SSBP3 SSR1 ST6GALNAC5 STAR STAT4 STX1A STXBP1 STXBP5L STXBP6 STYK1 SV2B SYN2 SYNDIG1 SYNJ1 SYP SYT1 TAGLN3 TBC1D9 TERF2IP TGIF2 THOC2 THRB TM2D3 TMEM268 TMEM74B TMX1 TNC TOR3A TPR TRAFD1 TRHDE TRIM3 TSPAN1 TSPYL1 TSPYL2 UGP2 UROS USP12 UTP20 VAMP1 VAMP2 VSNL1 VTI1B WDR47 WDTC1 WNT10B YWHAB YWHAH YWHAZ ZER1 ZFAND3 ZFR2 ZNF365 ZSCAN32 ZXDC
Column: 1752-0509-4-163-S8.XLS-Sheet1-Unnamed_4
Caption: 5, we constructed mRNA target networks of these 19 miRNAs with 476 nodes and 1,12**8**  Additional file 8Target genes of top 19 miRNAs selected according to damage values of miRNA  Click here for file

Genes (13): BCL11A CHEK2 COL3A1 DST EGFR ERBB2 FKBP9 FN1 GSTM5 NF1 PTEN RB1 TP53
Column: 1752-0509-4-163-S10.XLS-Sheet1-Additional_files_10_177_significantly_differentially_expressed_genes_regulated_by_somatic_mutation_in_14_genes
Caption: with mRNA and miRNA expression after Bonferroni correction for multiple tests were 1.63 × **10**  Additional file 10177 significantly differentially expressed genes regulated by somatic mutation in 14 genes  Click here for file

Genes (173): AAMDC ABCA1 ACTR1A ALG8 ALMS1 ANKRD10 ANKRD26 APBA3 ATAD2B ATM ATP5F1C ATP6V0E1 B4GALT6 BAZ1A BCL11B BMPR1A BTRC CACNA2D3 CAMK1G CANX CCT6A CD22 CDC40 CDC73 CDH7 CDK5 CENPF CEP170B CHD1 CLNS1A COA4 CORO1C CYRIA DAPP1 DBR1 DDA1 DDX39A DYNLT1 E2F6 ELAVL1 ELN ENAH ENTR1 ERCC8 EZH2 FBXO34 FOXM1 G3BP1 GART GAS1 GATAD2A GID8 GINS1 GPR6 HAUS4 HNRNPAB HNRNPC HNRNPH1 HOMER1 HOXC4 HPRT1 ICE2 IDH3A INTS9 IRF2 ITPA ITPR1 ITPRID2 KCNMA1 KDM3B KIF3A KIF4A KLHL20 LBR LMNB1 LMTK1 LRIG2 LRP5 LSM5 LSM7 MAP3K7CL MAPK8 MBNL2 MCM7 MED17 METAP2 MKS1 MSANTD2 MSH5 MYO9A NCAPD3 NEDD4L NKAPD1 NONO NOP56 NRF1 NRIP2 NUDT1 NUP153 NUP160 NUP42 NVL NXT2 ODC1 ODR4 OSBP2 OTUB1 PAK1IP1 PCDH7 PCNA PDCL PDCL3 PICK1 PIP4K2A PITRM1 PLCE1 PMF1 POLI PREPL PRKD1 PRP4K PRPF40A PSMC1 PTBP1 PTGES2 RBBP4 RBM12 RBM28 REV3L RNF123 RPP25 RRP15 SALL1 SEC61A2 SETDB1 SF3B1 SLC24A2 SMAD4 SMARCA5 SMARCE1 SNRPB2 SNRPF SSR1 SSR2 SYNCRIP TAF11 TCF3 TCF7L1 TDG TENT5A TGIF2 TIA1 TIMELESS TMEM87A TOR1AIP1 TP53 TP53I3 TPPP UIMC1 URM1 VPS13C WAC ZBTB1 ZNF140 ZNF20 ZNF200 ZNF22 ZNF3 ZNF43 ZNF432 ZNF551 ZNF562 ZSCAN9
Column: 1752-0509-4-163-S10.XLS-Sheet1-Unnamed_1

Genes (16): ACTR1A CACYBP CAMKV CNNM2 COL3A1 FEZF2 KIFBP NRF1 NRIP3 RBBP4 SLC17A7 SLC6A15 SYNGR3 TGIF2 TP53 TRIM8
Column: 1752-0509-4-163-S7.XLS-Sheet1-Unnamed_4
Caption: were targets of differentially expressed miRNAs. Through our prediction, we found that the top 1**7**  Additional file 7A total of 34 differentially expressed miRNA negatively regulates 17 genes with damage values greater than 19  Click here for file

Genes (39): ACTR1A ATP1A3 ATP8B1 CACYBP CAMKV CASP1 CD248 CNNM2 COL3A1 FEZF2 KDM3B KIFBP LARS1 MMS19 MSANTD2 NDUFA8 NDUFB8 NRF1 NRIP3 NTSR1 PAXBP1 PLSCR1 POPDC3 PPP2R2D RAP1GDS1 RBBP4 RGS20 RPS2 SLC17A7 SLC1A1 SLC6A15 SYNGR3 TGIF2 TIA1 TP53 TRIM8 TSR1 URM1 UROS
Column: 1752-0509-4-163-S3.XLS-Sheet1-Additional_files_3_A_total_of_40_differentially_expressed_genes_with_damage_values_greater_than_15
Caption: the ranked list with damage values greater than 15 were summarized in Additional files **3**  Additional file 340 differentially expressed genes with damage values greater than 15  Click here for file

Genes (1075): AACS AAMDC AASS ABCA1 ABCB7 ABCB9 ABCG4 ABHD4 ABHD8 ABR ACOT7 ACTR10 ACTR1A ACTR3B ADAM11 ADAM17 ADAM9 ADAP1 ADAP2 ADARB1 ADGRB2 ADGRL1 ADNP ADRB1 ADTRP AEBP1 AFF2 AFF3 AGTPBP1 AIMP1 AK5 AKAP11 ALDOC ALG8 AMPH ANK3 ANKRD10 ANKRD2 ANKRD55 ANKS1B ANO3 ANXA11 ANXA5 AP1M2 AP3B2 AP3M2 AP3S1 APBA1 APBA3 APBB1 APH1A APOC1 ARAP1 ARF3 ARHGDIB ARHGEF6 ARL8B ARMCX6 ASIC2 ASPHD1 ATP10D ATP13A2 ATP1B1 ATP2B1 ATP2B3 ATP5F1B ATP6V0A1 ATP6V0A2 ATP6V0C ATP6V0D1 ATP6V0E1 ATP6V1A ATP6V1B2 ATP6V1C1 ATP6V1D ATP6V1E1 ATP6V1G2 ATP6V1H ATP8A1 ATP8A2 AUH B4GALT6 BACH1 BAIAP2 BAIAP3 BARD1 BASP1 BAZ1A BAZ1B BAZ2B BCHE BCL11B BCL2L2 BEX1 BEX3 BGN BLCAP BMERB1 BNIP2 BSCL2 BSN BTBD8 BTG1 BTN2A2 BTRC BUD31 C10orf88 C1QB C1orf21 C2CD2L C5AR1 C6orf62 CA7 CABP1 CABYR CACNA1A CACNA1G CACNA1I CACNA2D2 CACNA2D3 CACNB1 CACNB3 CACNG2 CACYBP CAD CADPS2 CALB2 CALD1 CALM1 CALM3 CALY CAMK2A CAMK2G CAMK2N1 CAMK4 CAMKK2 CAMKV CAMTA2 CANX CAP2 CARD8 CARTPT CASP10 CASP3 CBX3 CBX6 CBX7 CCDC92 CCK CCKBR CD163 CD4 CD63 CD86 CD9 CD93 CDC25B CDC42EP2 CDH11 CDH18 CDH22 CDH8 CDK5R2 CDK5RAP3 CDKL2 CDKN2C CDS1 CEBPD CEND1 CENPF CEP15 CERS6 CFI CHAC1 CHD1 CHD5 CHFR CHGA CHI3L1 CHIC2 CHST1 CHSY1 CIT CLCN4 CLIC4 CLIP3 CLNS1A CLSTN3 CLTB CMAS CMTM6 CNGA3 CNKSR2 CNN3 CNNM1 CNNM2 CNTLN CNTNAP1 COL3A1 COL4A1 COL4A2 COL5A2 CORO1C COX7A2L CPEB1 CPLX2 CPNE6 CPSF4 CPT2 CPVL CRHBP CROT CRY2 CRYM CSRP2 CSTPP1 CTDSP1 CTIF CTNNA1 CTNND1 CTNS CTSC CTSS CXCR4 CYB561 CYBB CYBC1 CYBRD1 CYFIP2 CYP20A1 CYP26B1 CYTIP CYTL1 DAG1 DAGLA DBI DBR1 DCHS1 DCTN1 DDHD2 DDN DDR1 DDX23 DDX24 DDX39A DDX5 DEK DENND2A DESI2 DGKZ DHODH DHX40 DLG3 DLG4 DLGAP1 DLGAP2 DMTN DNAAF5 DNAJC12 DNAJC28 DNAJC6 DNM1 DOC2A DOCK3 DOCK9 DOK4 DPY19L4 DPYD DPYSL3 DRD1 DRD5 DTNB DUSP26 DUSP9 DYNC1I1 DYNC1LI1 DYNLT1 DYNLT3 E2F6 ECHS1 ECI2 EDIL3 EFEMP1 EFNA1 EFNA3 EFS EHD3 EHD4 EIF2AK3 EIF4A2 ELAPOR1 ELAVL1 ELAVL2 ELF2 ELK1 ELOVL4 EMX1 ENAH ENC1 ENG ENO2 ENPEP ENSA ENTPD3 ENTPD6 EPB41L1 EPCAM EPHA5 EPS8 ERBIN ERC2 EXTL1 EZH2 FAAH FAAP100 FAM111A FAM114A2 FAM13A FAM171A1 FAM234B FASN FBXL15 FBXL2 FBXO34 FBXO40 FBXW7 FCER1G FCGR2A FCGRT FCHO1 FEM1C FEZF2 FGF13 FHOD3 FKBP10 FKBP1B FLRT2 FLT3 FNBP1L FNDC3B FSTL1 FSTL4 FUBP3 FZD5 FZD7 G3BP1 GAA GABARAPL1 GABRA1 GABRA2 GABRA4 GABRB2 GABRG2 GAD2 GAL3ST4 GALNT1 GARRE1 GART GATAD2A GATB GBP2 GCC2 GDF10 GHITM GIMAP6 GIT1 GLRB GLRX5 GLS GLS2 GMIP GMNN GNA12 GNAI2 GNAL GNB2 GNB5 GNG3 GNG5 GNPTAB GOLPH3 GOT1 GOT2 GPI GPR6 GPX7 GREM2 GRIN1 GRIN2A GRIN2B GRIN2C GRK2 GRM1 GRM5 GRM7 GSTK1 GUCY1B1 GUSB H3-3A HABP4 HAGH HBP1 HCLS1 HCN2 HDAC1 HDGFL3 HECW1 HES1 HEXA HIF1A HIP1 HK1 HLA-A HLA-B HLA-DMA HLA-DMB HLA-E HLA-G HMGB2 HMGN1 HMGN4 HNRNPAB HNRNPH1 HNRNPK HNRNPUL1 HOMER1 HOOK1 HOXB1 HPCA HPCAL4 HPRT1 HRH3 HS2ST1 HS3ST2 HSPA12A HSPB3 HSPBAP1 HSPH1 HTR2A HTR2C HTR4 HTR5A ID3 ID4 IDH1 IDS IFI30 IFI35 IFNAR2 IFNGR2 IFRD1 IGFBP2 IGFBP5 IGFBP7 IKBKB INA ING3 INPP5A INPP5F INPP5J INPPL1 INTS12 INTS15 IPO4 IQSEC1 IQSEC2 IRF2 ITFG1 ITGB2 ITGB8 ITPA ITPKA ITPR1 ITPRID2 JAG1 JAM2 JPH3 KATNB1 KBTBD2 KCNA3 KCNA4 KCNAB1 KCNAB2 KCNB2 KCND3 KCNG1 KCNJ3 KCNMA1 KCTD3 KCTD5 KDELR2 KDM3A KHDRBS2 KIF3A KIF3C KIF5A KIF5C KIFAP3 KIFBP KLC2 KLHDC8A KLHL20 KLHL26 KLHL3 KLK7 KRT81 LAMA5 LAMB2 LAMP2 LANCL1 LAP3 LARGE1 LARP6 LAS1L LBR LDB3 LDOC1 LGALS3BP LHX6 LIN7B LITAF LMCD1 LMNB1 LMTK1 LPAR6 LPCAT4 LPP LRP10 LSM14A LUC7L2 LYPLA1 MADCAM1 MADD MAML1 MAP1A MAP2K1 MAP2K4 MAP3K10 MAP4K2 MAPK3 MAPK6 MAPK8IP2 MAPK9 MAPRE1 MAPRE3 MARCKS MAST1 MAT2A MBD2 MBNL2 MBOAT7 MCF2 MCL1 MDH1 MDK MEST METAP2 METTL18 MFSD1 MGAT3 MGAT4A MGLL MGP MGST3 MICAL2 MIS12 MLF2 MLLT11 MMD MPP2 MPST MRAS MRM2 MS4A4A MSANTD2 MSN MTCH1 MTMR9 MTUS2 MYCBP2 MYD88 MYO5A MYO9B MYT1L NAGA NAGPA NASP NAV3 NBEA NBL1 NCAPD3 NCDN NCF2 NCK1 NCKAP1L NCKIPSD NCS1 NCSTN NDEL1 NDRG3 NECAB2 NECAB3 NECAP1 NECAP2 NECTIN1 NEDD4L NEFL NEFM NELL1 NES NEURL1 NEUROD2 NEUROD6 NFATC3 NFE2L2 NIBAN1 NID1 NIPAL3 NIPBL NKAPD1 NKIRAS2 NKRF NMB NME4 NMI NMNAT2 NOL8 NOLC1 NONO NOP56 NOS1AP NPC2 NPL NPTN NPTX1 NPTXR NR1D1 NRF1 NRGN NRIP3 NRN1 NRXN3 NSF NUP133 NUP160 NUP214 NVL NXT1 NXT2 OAT OCA2 ODR4 OPA1 OPRK1 OPTN OTUB1 OXCT1 OXR1 P2RX5 PADI1 PAK1 PAK3 PAK6 PALLD PARM1 PARP4 PCDH7 PCLO PCMT1 PCNA PDCL PDE1A PDE1B PDE2A PDE4DIP PDIA2 PDIA4 PDP1 PDYN PELI1 PEPD PEX5L PFKM PFKP PGLS PGRMC1 PHACTR1 PHACTR4 PHC2 PHLPP2 PHYHIP PIGG PIGZ PINK1 PIP5K1C PITPNB PITPNM1 PKN2 PLA2G3 PLCB1 PLCL2 PLD3 PLEKHA1 PLEKHB2 PLIN2 PLK2 PLOD3 PLPPR4 PLVAP PLXNA3 PLXNB2 PNMA1 PNMA2 POGLUT1 POLD2 POLI POU3F2 PPA1 PPFIA2 PPFIA3 PPFIA4 PPIP5K1 PPME1 PPP1CB PPP1R13B PPP1R7 PPP2R1B PPP2R5B PPP3CA PPP3CB PPP3R1 PPP4R1 PPP4R4 PRAMEF9 PRCP PREPL PRKCE PRKD1 PRKD2 PRKN PRMT3 PRMT8 PRNP PROS1 PRP4K PRPF40A PRRX1 PSD PSD3 PSMB8 PSME2 PSMF1 PTBP1 PTCH2 PTK2B PTPN4 PTPRK PTPRM PTPRN PTPRR PTPRT PTPRZ1 PTTG1IP PXDN PYGL QKI R3HDM1 RAB11FIP2 RAB11FIP5 RAB26 RAB27B RAB3A RAB3B RAB8A RAB9A RAP1GDS1 RAP2B RAPGEFL1 RARG RASAL1 RASSF1 RB1 RB1CC1 RBBP4 RBBP8 RBCK1 RBFOX1 RBFOX2 RBM12 RBM28 RBM38 RBM7 RBP4 RDX REEP5 RELA RELN REV3L RFXANK RGL2 RGS1 RGS14 RGS4 RHBDL1 RHOBTB2 RIMBP2 RIMS2 RIMS3 RIOK3 RNASE6 RND2 RNF11 RNF123 RNF138 RNF208 RNF220 RNF40 RNF41 RNF43 RNPEP RO60 RPN1 RPN2 RPS6KA4 RRAGC RS1 RTN1 RTN2 RTN3 RTN4 RUFY1 RUNX2 RUSC2 RYR2 S100A4 SALL1 SAP30BP SAT1 SBF1 SCAMP1 SCAMP2 SCAMP4 SCG5 SCN2A SCN2B SCN8A SCNM1 SCP2 SEC61A2 SEMA4F SEMA6B SERBP1 SERINC3 SERPINA3 SERPINB6 SERPINI1 SETD3 SETDB1 SF3B1 SF3B4 SFTPC SGPL1 SH3BP5 SH3GL2 SH3GLB2 SH3PXD2A SHANK2 SHMT2 SLAMF7 SLC11A1 SLC12A5 SLC12A9 SLC16A1 SLC17A7 SLC1A1 SLC25A12 SLC25A13 SLC25A14 SLC25A22 SLC27A2 SLC2A10 SLC2A6 SLC30A3 SLC35D2 SLC39A1 SLC4A2 SLC6A13 SLC6A15 SLC7A7 SLC8A2 SLC9A6 SLIT3 SLITRK5 SMARCA5 SMARCC1 SMARCE1 SMCHD1 SMPX SNAP25 SNCA SNCB SNCG SNPH SNRNP200 SNRPB2 SNRPF SNU13 SNX5 SNX6 SOAT1 SORBS2 SOSTDC1 SOX11 SOX2 SOX4 SOX9 SP3 SPARC SPDEF SPIN1 SPOCK1 SPP1 SPRY1 SPTBN1 SPTBN2 SPTBN4 SPTSSA SRBD1 SREBF2 SREK1 SRPX SRSF11 SSBP3 SSR1 SSR2 SST ST6GALNAC5 ST8SIA3 STAG2 STAR STAT3 STAT4 STAU2 STK17A STK38 STON1 STX1A STXBP1 STXBP5L STXBP6 STYK1 SUCO SULT4A1 SV2A SV2B SYN2 SYNCRIP SYNDIG1 SYNE2 SYNGR3 SYNJ1 SYP SYT1 SYT13 SYT5 TAF11 TAGLN TAGLN3 TAP1 TBC1D9 TBR1 TCF12 TCF3 TDG TENT5A TERF2 TERF2IP TGIF2 THOC2 THRB TIMELESS TIMP2 TLR1 TLR2 TM2D3 TM9SF1 TMCO1 TMED5 TMEM123 TMEM248 TMEM255A TMEM267 TMEM268 TMEM33 TMEM59L TMEM74B TMEM87A TMX1 TNC TNPO1 TOMM20 TOR3A TP53 TPR TRAF3 TRAFD1 TRHDE TRIM14 TRIM23 TRIM24 TRIM3 TRIM37 TRIM44 TRIM8 TSPAN1 TSPAN13 TSPAN6 TSPOAP1 TSPYL1 TSPYL2 TTBK2 TUBB2B TUBG2 TYR TYRP1 UCHL1 UGP2 UIMC1 ULK1 UNC13A UROS USP12 UTP20 VAMP1 VAMP2 VAMP8 VEZF1 VGLL4 VPS35 VSNL1 VTI1B WAC WASF1 WASHC4 WBP2 WDR47 WDR7 WDTC1 WEE1 WLS WNT10B WRAP73 WSB2 XK YES1 YPEL5 YTHDF1 YWHAB YWHAH YWHAZ ZC3HAV1 ZCCHC8 ZER1 ZFAND3 ZFP36L1 ZFP36L2 ZFR2 ZKSCAN7 ZMPSTE24 ZNF24 ZNF365 ZNF394 ZSCAN32 ZXDC ZYX
Column: 1752-0509-4-163-S6.XLS-Sheet2-Unnamed_3
Caption: mRNA expression dataset in 237 tumor tissue samples and 10 normal tissue samples with 1,**6**  Additional file 63,953 matched miRNA-mRNA pairs  Click here for file

Genes (1663): A2M AACS AAK1 AAMDC AASS ABCA1 ABCA4 ABCB7 ABCB9 ABCC8 ABCD3 ABCD4 ABCG4 ABHD3 ABHD4 ABHD8 ABLIM3 ABR ACAP2 ACKR3 ACOT7 ACP6 ACTL6A ACTR10 ACTR1A ACTR3B ADAM11 ADAM17 ADAM23 ADAM9 ADAMTS8 ADAMTSL2 ADAP1 ADAP2 ADARB1 ADCYAP1 ADGRB2 ADGRL1 ADGRL4 ADNP ADORA3 ADRA2C ADRB1 ADRB3 ADTRP AEBP1 AFF2 AFF3 AGPAT5 AGTPBP1 AIMP1 AK5 AKAP11 AKAP5 ALDOA ALDOC ALG6 ALG8 ALMS1 ALOX12B ALPG AMPD2 AMPH ANGPT2 ANGPTL2 ANK1 ANK3 ANKMY2 ANKRD10 ANKRD2 ANKRD26 ANKRD49 ANKRD55 ANKS1B ANO3 ANXA11 ANXA5 AP1M2 AP1S1 AP2A2 AP2M1 AP3B2 AP3M2 AP3S1 APBA1 APBA3 APBB1 APH1A APOC1 APOO AQP1 ARAP1 ARF3 ARHGAP44 ARHGDIB ARHGEF6 ARL8B ARMCX6 ARPC5L ARTN ASAH1 ASAP3 ASIC2 ASPHD1 ASTE1 ATAD2B ATM ATP10D ATP13A2 ATP1A3 ATP1B1 ATP2B1 ATP2B3 ATP5F1B ATP5F1C ATP5IF1 ATP5MJ ATP6V0A1 ATP6V0A2 ATP6V0C ATP6V0D1 ATP6V0E1 ATP6V1A ATP6V1B2 ATP6V1C1 ATP6V1D ATP6V1E1 ATP6V1G2 ATP6V1H ATP7A ATP8A1 ATP8A2 ATP8B1 AUH AVPI1 B4GALNT1 B4GALT6 BACH1 BAIAP2 BAIAP3 BARD1 BASP1 BAZ1A BAZ1B BAZ2B BBLN BBS7 BCAS4 BCHE BCL10 BCL11B BCL2L2 BCL6 BDNF BEGAIN BEX1 BEX3 BEX4 BFSP1 BGN BLCAP BLM BMERB1 BMPR1A BNIP2 BSCL2 BSN BTBD8 BTG1 BTN2A2 BTN3A1 BTN3A2 BTNL3 BTRC BUD31 C10orf88 C14orf132 C1QA C1QB C1orf21 C1orf216 C2CD2L C5AR1 C6orf62 CA7 CABP1 CABYR CACNA1A CACNA1B CACNA1G CACNA1I CACNA1S CACNA2D2 CACNA2D3 CACNB1 CACNB3 CACNG2 CACYBP CAD CADPS2 CALB2 CALCRL CALD1 CALM1 CALM3 CALY CAMK1G CAMK2A CAMK2G CAMK2N1 CAMK4 CAMKK2 CAMKV CAMTA2 CANX CAP2 CARD8 CARTPT CASP1 CASP10 CASP3 CAT CBX3 CBX6 CBX7 CCDC102B CCDC177 CCDC85B CCDC92 CCK CCKBR CCT6A CD14 CD163 CD22 CD248 CD300A CD302 CD4 CD6 CD63 CD74 CD86 CD9 CD93 CDC23 CDC25B CDC40 CDC42EP2 CDC73 CDH11 CDH12 CDH18 CDH22 CDH7 CDH8 CDH9 CDK2AP1 CDK4 CDK5 CDK5R2 CDK5RAP3 CDKL1 CDKL2 CDKN2C CDKN2D CDS1 CEBPD CEBPZ CEND1 CENPF CENPU CEP135 CEP15 CEP162 CEP170B CERS6 CFI CGREF1 CHAC1 CHD1 CHD5 CHD9 CHFR CHGA CHI3L1 CHI3L2 CHIC2 CHST1 CHSY1 CISD1 CIT CLCN4 CLIC4 CLIP3 CLK1 CLN5 CLNS1A CLSTN1 CLSTN3 CLTB CLTC CMAS CMTM6 CNGA3 CNGB1 CNKSR2 CNN3 CNNM1 CNNM2 CNOT2 CNPY3 CNTLN CNTN6 CNTNAP1 COA4 COL18A1 COL3A1 COL4A1 COL4A2 COL5A2 CORO1C COX4I1 COX5A COX6C COX7A2L CPEB1 CPLX2 CPLX3 CPN2 CPNE3 CPNE6 CPNE7 CPSF4 CPT2 CPVL CRELD1 CRH CRHBP CRHR1 CROT CRY1 CRY2 CRYM CRYZL1 CSK CSRP2 CSTPP1 CTDSP1 CTDSP2 CTIF CTNNA1 CTNND1 CTNS CTSC CTSS CXCR4 CYB561 CYBB CYBC1 CYBRD1 CYFIP2 CYP20A1 CYP26B1 CYP2A13 CYRIA CYTIP CYTL1 DAG1 DAGLA DAPP1 DBI DBR1 DCHS1 DCPS DCTN1 DDA1 DDAH2 DDHD2 DDN DDR1 DDX23 DDX24 DDX39A DDX5 DECR1 DEK DENND1B DENND2A DENND4C DESI2 DGKZ DHCR24 DHFR DHODH DHX40 DKKL1 DLG3 DLG4 DLGAP1 DLGAP2 DMTN DNAAF5 DNAJC12 DNAJC28 DNAJC6 DNAL4 DNALI1 DNM1 DOC2A DOCK3 DOCK6 DOCK9 DOK4 DPY19L4 DPYD DPYSL3 DRD1 DRD5 DRP2 DTNB DUSP26 DUSP9 DYNC1I1 DYNC1LI1 DYNLT1 DYNLT3 E2F6 ECHS1 ECI1 ECI2 ECM2 EDIL3 EDNRA EEF1AKMT3 EFEMP1 EFHD2 EFNA1 EFNA3 EFS EHD3 EHD4 EIF2AK3 EIF4A2 ELAPOR1 ELAVL1 ELAVL2 ELF1 ELF2 ELK1 ELN ELOVL4 ELOVL5 EMX1 ENAH ENC1 ENG ENO2 ENPEP ENSA ENTPD1 ENTPD3 ENTPD4 ENTPD6 ENTR1 EPB41L1 EPCAM EPCIP EPHA5 EPHB6 EPS8 EPS8L1 ERBIN ERC2 ERCC8 ESR1 EXTL1 EZH2 F2R FAAH FAAP100 FABP3 FABP6 FAIM2 FAM111A FAM114A2 FAM131A FAM13A FAM153A FAM171A1 FAM20B FAM234B FASN FBXL15 FBXL2 FBXO34 FBXO40 FBXW7 FCER1G FCGBP FCGR2A FCGRT FCHO1 FDFT1 FDX1 FEM1C FEZF2 FGF13 FGF21 FHOD3 FIG4 FKBP10 FKBP1B FKBP8 FLRT2 FLT3 FLVCR2 FNBP1L FNDC3B FOXM1 FPGT FSTL1 FSTL4 FTO FUBP3 FUT1 FUT3 FZD5 FZD7 G3BP1 GAA GABARAPL1 GABRA1 GABRA2 GABRA3 GABRA4 GABRB2 GABRD GABRG2 GAD2 GAL3ST4 GALNT1 GARRE1 GART GAS1 GATAD1 GATAD2A GATB GBP1 GBP2 GCC2 GDF10 GEMIN7 GGT1 GH2 GHITM GID8 GIMAP6 GINS1 GIT1 GLRB GLRX5 GLS GLS2 GMFG GMIP GMNN GNA12 GNAI2 GNAL GNB2 GNB5 GNG13 GNG3 GNG5 GNPTAB GOLIM4 GOLPH3 GOT1 GOT2 GPI GPR6 GPR65 GPX7 GREM2 GRIN1 GRIN2A GRIN2B GRIN2C GRK2 GRK3 GRM1 GRM2 GRM5 GRM7 GSTK1 GUCY1B1 GUSB GYPB H1-2 H2AC11 H3-3A HABP4 HAGH HAO2 HAS1 HAUS4 HBP1 HBQ1 HCLS1 HCN2 HDAC1 HDGFL3 HECW1 HES1 HEXA HEY1 HHLA2 HIF1A HIP1 HK1 HLA-A HLA-B HLA-C HLA-DMA HLA-DMB HLA-DPB1 HLA-E HLA-F HLA-G HMGB2 HMGN1 HMGN4 HNMT HNRNPA2B1 HNRNPAB HNRNPC HNRNPH1 HNRNPK HNRNPUL1 HOMER1 HOOK1 HOXB1 HOXC4 HPCA HPCAL1 HPCAL4 HPRT1 HPS5 HRH3 HS2ST1 HS3ST2 HSD17B10 HSFX1 HSP90AB1 HSPA12A HSPB3 HSPBAP1 HSPH1 HTR2A HTR2C HTR4 HTR5A ICAM5 ICE2 ID3 ID4 IDH1 IDH3A IDI1 IDS IFI16 IFI30 IFI35 IFI44 IFNAR2 IFNGR1 IFNGR2 IFRD1 IGFBP2 IGFBP5 IGFBP7 IGFLR1 IGHMBP2 IGSF6 IKBKB IL10RA INA ING3 INPP4A INPP5A INPP5F INPP5J INPPL1 INTS12 INTS15 INTS9 IPO4 IQGAP2 IQSEC1 IQSEC2 IRF2 IRF7 ISCU ITFG1 ITGAV ITGB2 ITGB8 ITPA ITPKA ITPR1 ITPRID2 JAG1 JAM2 JPH3 KANSL2 KATNB1 KBTBD2 KCMF1 KCNA3 KCNA4 KCNAB1 KCNAB2 KCNB2 KCNC1 KCND3 KCNG1 KCNJ12 KCNJ3 KCNJ6 KCNMA1 KCNN1 KCNQ3 KCNS1 KCNV1 KCTD3 KCTD5 KDELR2 KDM3A KDM3B KHDRBS2 KIAA0319 KIAA1549L KIF17 KIF3A KIF3C KIF4A KIF5A KIF5C KIFAP3 KIFBP KLC1 KLC2 KLHDC8A KLHL20 KLHL26 KLHL3 KLK7 KRCC1 KRIT1 KRT17 KRT31 KRT4 KRT81 LAIR1 LAMA5 LAMB2 LAMC3 LAMP2 LANCL1 LAP3 LAPTM5 LARGE1 LARP4 LARP6 LARS1 LAS1L LBR LCAT LCMT1 LCN2 LDB3 LDOC1 LGALS3BP LHX6 LIG4 LIMA1 LIN7B LITAF LMCD1 LMNB1 LMO7 LMTK1 LMTK2 LPAR6 LPCAT1 LPCAT4 LPL LPP LRIG2 LRP10 LRP5 LRP8 LSM14A LSM2 LSM5 LSM7 LUC7L2 LY6E LYN LYPLA1 LYSET LYZ MADCAM1 MADD MAML1 MAN2B1 MAP1A MAP1S MAP2K1 MAP2K4 MAP3K10 MAP3K7CL MAP4K2 MAPK1 MAPK3 MAPK6 MAPK8 MAPK8IP2 MAPK9 MAPRE1 MAPRE3 MARCKS MARK4 MAST1 MAST3 MAT2A MATK MATN2 MBD2 MBNL2 MBOAT7 MC4R MCAM MCF2 MCL1 MCM7 MDH1 MDK MED13 MED17 MED20 MEF2B MEPCE MEST METAP2 METRN METTL18 MEX3C MFSD1 MGAT3 MGAT4A MGLL MGP MGST2 MGST3 MICAL2 MINDY1 MIS12 MKS1 MLF2 MLLT11 MMD MMP17 MMS19 MPP2 MPST MRAS MRM2 MS4A4A MS4A6A MSANTD2 MSC MSH5 MSN MSRB1 MSX1 MTCH1 MTMR9 MTUS2 MTX2 MYCBP2 MYD88 MYL10 MYO1F MYO5A MYO9A MYO9B MYOC MYT1L NAA40 NAGA NAGPA NAIP NASP NAV3 NBEA NBL1 NCAPD3 NCDN NCF2 NCK1 NCKAP1L NCKIPSD NCS1 NCSTN NDEL1 NDRG3 NDST3 NDUFA8 NDUFB8 NDUFV1 NECAB2 NECAB3 NECAP1 NECAP2 NECTIN1 NEDD4L NEFL NEFM NELL1 NES NEURL1 NEUROD2 NEUROD6 NFATC3 NFE2L2 NIBAN1 NID1 NIPAL3 NIPBL NKAPD1 NKIRAS2 NKRF NMB NME4 NMI NMNAT2 NOL8 NOLC1 NONO NOP56 NOS1AP NOX4 NOX5 NPAS1 NPC2 NPL NPTN NPTX1 NPTXR NPY1R NR1D1 NR1I2 NR4A2 NRF1 NRG1 NRGN NRIP2 NRIP3 NRN1 NRXN3 NSF NTSR1 NUDT1 NUP107 NUP133 NUP153 NUP160 NUP214 NUP42 NVL NXT1 NXT2 OAS3 OAT OCA2 ODC1 ODR4 OLFML3 OPA1 OPRK1 OPTN OS9 OSBP2 OSBPL1A OTUB1 OVOL2 OXCT1 OXR1 P2RX5 P4HTM PADI1 PADI3 PAK1 PAK1IP1 PAK2 PAK3 PAK6 PALLD PARM1 PARP1 PARP12 PARP4 PATJ PAXBP1 PBX3 PCBP3 PCDH7 PCDHGA8 PCLO PCMT1 PCNA PCSK2 PCYOX1L PDCL PDCL3 PDE1A PDE1B PDE2A PDE4A PDE4DIP PDIA2 PDIA4 PDK2 PDLIM3 PDP1 PDYN PDZD7 PELI1 PEPD PEX12 PEX5L PFKM PFKP PGLS PGRMC1 PHACTR1 PHACTR4 PHC2 PHLPP2 PHYHIP PI4KA PICK1 PIGG PIGZ PIM1 PIM2 PIN1 PINK1 PIP4K2A PIP4K2B PIP4K2C PIP5K1C PITPNB PITPNM1 PITRM1 PKN1 PKN2 PLA2G3 PLAAT4 PLAT PLCB1 PLCE1 PLCL2 PLD3 PLEKHA1 PLEKHB2 PLEKHF2 PLEKHM2 PLIN2 PLK2 PLOD3 PLPPR2 PLPPR4 PLSCR1 PLVAP PLXNA3 PLXNB2 PMF1 PNMA1 PNMA2 POGLUT1 POLA1 POLD2 POLI POLR2J POPDC3 PORCN POU3F2 POU6F2 PPA1 PPFIA2 PPFIA3 PPFIA4 PPIB PPIP5K1 PPL PPME1 PPP1CB PPP1R13B PPP1R7 PPP2R1B PPP2R2D PPP2R5B PPP3CA PPP3CB PPP3R1 PPP4R1 PPP4R4 PRAMEF9 PRB3 PRCP PREPL PRKAB1 PRKACA PRKAR1B PRKCE PRKCG PRKD1 PRKD2 PRKN PRMT3 PRMT8 PRNP PROS1 PRP4K PRPF40A PRPH2 PRR14 PRRG3 PRRX1 PRSS3 PSD PSD3 PSMB8 PSMB9 PSMC1 PSME2 PSMF1 PSRC1 PTBP1 PTCH2 PTGES2 PTH2R PTK2B PTK7 PTPN13 PTPN3 PTPN4 PTPRC PTPRK PTPRM PTPRN PTPRN2 PTPRR PTPRT PTPRZ1 PTTG1IP PUS3 PUS7 PVR PXDC1 PXDN PYGL QKI QTRT1 R3HDM1 R3HDM2 RAB11FIP2 RAB11FIP5 RAB26 RAB27B RAB29 RAB31 RAB3A RAB3B RAB40C RAB8A RAB9A RAF1 RALYL RANGAP1 RAP1A RAP1GAP2 RAP1GDS1 RAP2B RAPGEFL1 RARG RASAL1 RASGRF1 RASSF1 RB1 RB1CC1 RBBP4 RBBP8 RBCK1 RBFOX1 RBFOX2 RBM12 RBM28 RBM3 RBM38 RBM7 RBP4 RCAN1 RCC1L RCOR3 RDX REEP5 RELA RELN REPIN1 RETREG2 REV3L RFXANK RGL2 RGS1 RGS14 RGS20 RGS4 RHBDL1 RHCG RHO RHOBTB2 RHOF RIMBP2 RIMS2 RIMS3 RIOK3 RIPK1 RIPOR1 RMI1 RNASE2 RNASE6 RND2 RNF11 RNF123 RNF130 RNF138 RNF208 RNF216 RNF220 RNF40 RNF41 RNF43 RNPEP RO60 RP2 RPF1 RPLP2 RPN1 RPN2 RPP25 RPS2 RPS6KA4 RRAGA RRAGC RRP15 RS1 RTL8C RTN1 RTN2 RTN3 RTN4 RTP4 RUFY1 RUNDC3B RUNX2 RUSC1 RUSC2 RYR2 S100A4 SALL1 SAMSN1 SAP30BP SAPCD1 SASH3 SAT1 SAXO6 SBF1 SCAMP1 SCAMP2 SCAMP4 SCG5 SCIN SCN10A SCN2A SCN2B SCN8A SCNM1 SCP2 SEC61A2 SEMA4A SEMA4F SEMA6B SENP5 SERBP1 SERINC3 SERPINA1 SERPINA3 SERPINB6 SERPING1 SERPINH1 SERPINI1 SETD3 SETDB1 SEZ6L2 SF3B1 SF3B4 SFRP4 SFTPC SGPL1 SGSH SGSM2 SGSM3 SH3BP2 SH3BP5 SH3GL2 SH3GLB1 SH3GLB2 SH3PXD2A SHANK2 SHMT2 SLAMF7 SLC11A1 SLC12A5 SLC12A9 SLC16A1 SLC16A4 SLC17A7 SLC1A1 SLC1A6 SLC22A1 SLC24A2 SLC25A12 SLC25A13 SLC25A14 SLC25A22 SLC27A2 SLC2A10 SLC2A6 SLC30A3 SLC35D2 SLC39A1 SLC41A3 SLC4A2 SLC68A1 SLC6A13 SLC6A15 SLC7A4 SLC7A7 SLC8A2 SLC9A2 SLC9A6 SLIT3 SLITRK5 SMAD1 SMAD4 SMARCA5 SMARCC1 SMARCE1 SMC5 SMCHD1 SMPX SNAP25 SNCA SNCB SNCG SNPH SNRNP200 SNRPB2 SNRPF SNU13 SNX5 SNX6 SOAT1 SOD1 SORBS2 SOSTDC1 SOWAHC SOX11 SOX2 SOX4 SOX9 SP110 SP3 SPARC SPATA6 SPDEF SPG11 SPIN1 SPOCK1 SPP1 SPRY1 SPTBN1 SPTBN2 SPTBN4 SPTSSA SRBD1 SREBF2 SREK1 SRPX SRSF11 SSBP3 SSR1 SSR2 SST SSTR2 SSTR4 SSX2IP ST6GALNAC5 ST8SIA3 STAB1 STAG2 STAR STAT3 STAT4 STAU2 STK17A STK38 STOML1 STON1 STS STX18 STX1A STXBP1 STXBP5L STXBP6 STYK1 SUCO SULT4A1 SV2A SV2B SV2C SYK SYN2 SYNCRIP SYNDIG1 SYNE2 SYNGR3 SYNJ1 SYNJ2 SYP SYT1 SYT13 SYT5 TAC3 TAF11 TAGLN TAGLN3 TAP1 TASL TBC1D15 TBC1D9 TBR1 TCF12 TCF25 TCF3 TCF7L1 TCTN1 TDG TEFM TENT5A TERF2 TERF2IP TESPA1 TEX11 TEX13B TFEC TFF2 TGIF2 THADA THOC2 THRB TIA1 TIMELESS TIMP2 TIMP4 TJP3 TLR1 TLR2 TLR3 TM2D3 TM9SF1 TMBIM4 TMCO1 TMED5 TMEM123 TMEM131L TMEM140 TMEM168 TMEM184B TMEM248 TMEM255A TMEM267 TMEM268 TMEM33 TMEM59L TMEM74B TMEM87A TMX1 TNC TNFRSF1A TNNT1 TNNT2 TNPO1 TOLLIP TOMM20 TOR1AIP1 TOR3A TP53 TP53I3 TPPP TPR TPST1 TRA2A TRAF3 TRAFD1 TREM2 TRHDE TRIM14 TRIM17 TRIM21 TRIM23 TRIM24 TRIM3 TRIM37 TRIM44 TRIM8 TRMT5 TSLIG3A TSPAN1 TSPAN12 TSPAN13 TSPAN5 TSPAN6 TSPOAP1 TSPYL1 TSPYL2 TSR1 TSR2 TTBK2 TTLL4 TUBA4A TUBB2B TUBD1 TUBG2 TXLNA TYR TYRO3 TYROBP TYRP1 UBD UCHL1 UCP2 UGP2 UIMC1 ULK1 UNC119B UNC13A UQCRB URM1 UROS USP12 USP25 USP8 UTP20 VAMP1 VAMP2 VAMP8 VCAN VEZF1 VGLL4 VIPR1 VPS13C VPS35 VPS53 VSIG4 VSNL1 VTI1B WAC WASF1 WASHC4 WBP2 WDR47 WDR7 WDTC1 WEE1 WLS WNT10B WNT7B WNT8B WRAP73 WSB1 WSB2 XK YARS1 YBX2 YES1 YPEL5 YTHDF1 YWHAB YWHAH YWHAZ ZBTB1 ZBTB20 ZC3HAV1 ZCCHC10 ZCCHC8 ZDHHC4 ZER1 ZFAND3 ZFP36L1 ZFP36L2 ZFR2 ZFYVE9 ZKSCAN4 ZKSCAN7 ZMIZ2 ZMPSTE24 ZNF107 ZNF12 ZNF136 ZNF140 ZNF20 ZNF200 ZNF215 ZNF22 ZNF227 ZNF24 ZNF266 ZNF3 ZNF302 ZNF365 ZNF394 ZNF426 ZNF43 ZNF430 ZNF432 ZNF44 ZNF45 ZNF468 ZNF551 ZNF562 ZNF586 ZNF701 ZNF83 ZNRF4 ZSCAN32 ZSCAN9 ZXDC ZYX
Column: 1752-0509-4-163-S2.XLS-Sheet1-Additional_files_2_A_list_of_1697_differentially_expressed_genes
Caption: the molecular circuitry underlying cancer [17]. To uncover the mechanisms of glioblastoma, expressions of 1**2**  Additional file 2The list of 1697 differentially expressed genes  Click here for file

Genes (77): ADAP1 ANK3 ANO3 ASIC2 ATP1B1 ATP6V1B2 BCL2L2 BSN CACNB1 CALM3 CAMK2A CAMK2G CAMK2N1 CBX7 CHGA CHST1 CLCN4 CNKSR2 CNNM1 CPEB1 CRYM DLGAP2 DMTN DNAJC6 DYNC1I1 ENTPD3 EPB41L1 ERC2 FGF13 GABARAPL1 GABRA1 GCC2 GLS2 GOT1 GRIN1 GRM1 HPCAL4 HTR2C INPP5F ITPR1 KCNJ3 LHX6 MAP1A MAP2K4 MAPK3 MAPRE3 MMD MRAS MYT1L NPTN NRGN NSF PEX5L PLEKHA1 PLPPR4 REEP5 RGS4 RPS6KA4 RTN1 SERPINI1 SH3GL2 SLC12A5 SLC17A7 SLC9A6 SNAP25 SNCG SNPH SV2B SYN2 SYT1 TSPYL2 VAMP2 VSNL1 WDR47 WNT10B YWHAH ZNF365
Column: 1752-0509-4-163-S9.XLS-Sheet1-Unnamed_4
Caption: miRNA variation can be measured by the coefficient of determination (R2). In Additional files **9**  Additional file 9A total of 78 target genes with coefficient of determination greater than 20%  Click here for file

Genes (8): BCL11A CHEK2 DST FN1 GSTM5 NF1 PIK3C2G RB1
Column: 1752-0509-4-163-S11.XLS-Sheet1-Additional_files_11_A_total_of_23_miRNAs_were_regulated_by_somatic_mutations
Caption: were found (Additional files 10). These mutations also significantly affected expressions of 23 miRNAs, **11**  Additional file 11A total of 23 miRNAs were regulated by somatic mutations  Click here for file

Paper: PMC3002314
